Paper: PMC11015738
Gene lists read by software from the paper's tables and supplementary files (Rummagene). Names were converted to human gene symbols, whatever the organism studied; row order is not kept.

Column: main.nxml-Table_3-Gene_Name
Genes (10): NOS2, SRC, SCN5A, PTK2B, GNB3, HTR2A, PRKAA1, NOS1, ANXA1, KNG1
